Paper: PMC6933913
Source: Rummagene, which extracts columns of genes from supplementary tables. Genes are given as human symbols even where the study used another organism, and not in the table's order.

Column: 12964_2019_460_MOESM3_ESM.docx-3-Gene_name
Caption: Additional file 2: Table S1. Antibodies used for Western blotting. Table S2. Antibodies used for Immunofluorescence. Table 3. List of sequences of sgRNA used. Table 4. Sequences of primers used for qRT-PCR. Table 5. TaqMan® Gene Expression Assays used for qRT-PCR
Genes (13): ACTB B2M CCL20 CXCL3 CXCL5 CXCL8 ICAM1 IL6 MMP9 NFKB2 NFKBIA RELB TNF
